Source: Rummagene, which extracts columns of genes from supplementary tables. Genes are given as human symbols even where the study used another organism, and not in the table's order.

Genes (8): PECAM1, FOXA2, OLIG2, SOX17, SOX2, GATA4, AFP, POU5F1
Column: pone.0006724.s007.doc-0-Antibody
Caption: described [22]. Information for antibodies used in this study is provided in supporting information, **Table S2**  Antibodies used in immunofluorescence staining.(0.03 MB DOC)  Click here for additional data file

Paper: PMC2725300
